Paper: PMC4334166
Gene lists read by software from the paper's tables and supplementary files (Rummagene). Names were converted to human gene symbols, whatever the organism studied; row order is not kept.

Column: v1.xml-Table_2-Gene
Genes (30): S100A10, CCR1, H1-5, SPC25, FAR2, F2R, EPB41L4A, SAMD9, KIF15, DPP4, SLC27A2, ATP8B1, RCBTB2, ASPM, CD200R1, PCLAF, H2AC4, CDC6, LRRC8C, PPP3CA, UTS2B, RB1, SLC25A24, TNFSF4, DAAM1, STEAP1, PIK3CG, H2AC12, MACC1, FAIM

Column: v1.xml-Table_7-Host_gene
Genes (12): NUCLEOLIN, CFDP1, RPS8, TTI2, DEDD, GNL3, ALDH3A2, RAPGEF4, MYLK, RNF149, EIF4A2, CSKMT
